Source: Rummagene, which extracts columns of genes from supplementary tables. Genes are given as human symbols even where the study used another organism, and not in the table's order.

Genes (36): ARHGEF2, AURKA, BIRC2, BIRC3, CAV1, CD14, CFLAR, CHMP2A, CHMP4B, CYLD, DNM1L, FADD, FAS, FASLG, IST1, LY96, MLKL, PGAM5, PPIF, PPM1B, PYGL, RBCK1, RIPK1, RIPK3, RNF31, SHARPIN, SIRT2, SLC25A4, TICAM1, TICAM2, TLR3, TLR4, TNF, TRPM7, VPS4B, YBX3
Column: Table_1.xlsx-Table_S1-Table_S1_Information_of_36_necroptotic_process-related_genes; Table_1.xlsx-Table_S1-Unnamed_1
Caption: database (https://www.ebi.ac.uk/QuickGO/) (11). Thirty-six genes were determined. The information on genes is shown in **Supplementary Table S1**  Click here for additional data file

Genes (86): ACO2, ARHGEF2, ARIH1, ATP5F1A, ATP5F1B, AXIN1, BCL2L1, BCS1L, CAMKMT, CASP8, CCND1, CD44, CDK4, CHMP1A, CHMP1B, CHMP2A, CHMP2B, CHMP4A, CHMP4B, CHMP5, CHMP6, CS, CYC1, CYLD, DCN, DNM1L, FUNDC1, GLMP, HERC5, HMGB1, HSP90AA1, IKBKG, IRAK1, IRF3, ISG15, ITGAM, ITPR2, KEAP1, LBP, LY86, LY96, MAP3K7, MFF, MLKL, MYD88, OTULIN, PGAM5, PLCB1, PLCG2, PPARA, PPIF, PREPL, RALA, RALB, RIPK1, RNF31, SHARPIN, SLC25A4, SLC25A5, SLC25A6, SPAST, SPG7, STAT3, SYMPK, TBK1, TICAM1, TIMM23, TIRAP, TJP1, TJP2, TLR1, TLR2, TLR3, TLR4, TNF, TNFAIP3, TP53, TRAF3, TRIM25, TRPC1, TRPM2, TRPM6, TRPV1, VDAC1, VPS4A, VPS4B
Column: Table_1.xlsx-Table_S2-Table_S2_The_PPI_network_of_seven_NPRGs_and_target_proteins
Caption: database (https://www.ebi.ac.uk/QuickGO/) (11). Thirty-six genes were determined. The information on genes is shown in **Supplementary Table S1**  Click here for additional data file

Genes (83): ATP5F1A, ATP5F1B, BCS1L, CDK4, CHMP1B, CHMP2A, CHMP2B, CHMP4A, CHMP4B, CHMP5, CHMP6, CS, CYC1, DNM1L, FUNDC1, HERC5, IKBKG, IRAK1, IRF3, ISG15, KEAP1, LBP, LY86, LY96, MFF, MLKL, MYD88, OTULIN, PGAM5, PINK1, PLCB1, PLCG2, PPARA, PPIF, PREPL, RALA, RALB, RIPK1, RIPK3, RNF31, SHARPIN, SLC25A4, SLC25A5, SLC25A6, SLC3A1, SPAST, SPG7, STAT3, SYMPK, TBK1, TICAM1, TIMM23, TIRAP, TJP1, TJP2, TLR1, TLR2, TLR3, TLR4, TLR6, TNF, TNFAIP3, TNFRSF1A, TP53, TRAF3, TRAF6, TRIM25, TRPC1, TRPM2, TRPM6, TRPV1, TRPV2, TRPV4, UBE2D3, UBE2L6, UNC93B1, VDAC1, VDAC3, VPS4A, VPS4B, VTA1, YBX3, YEATS4
Column: Table_1.xlsx-Table_S2-Unnamed_1
Caption: database (https://www.ebi.ac.uk/QuickGO/) (11). Thirty-six genes were determined. The information on genes is shown in **Supplementary Table S1**  Click here for additional data file

Genes (7): LY96, PGAM5, PPIF, SLC25A4, TLR3, VPS4B, YBX3
Column: Table_1.xlsx-Table_S3-Unnamed_1; Table_1.xlsx-Table_S3-Unnamed_5; Table_1.xlsx-Table_S3-Unnamed_9; Table_1.xlsx-Table_S3-Unnamed_13; Table_1.xlsx-Table_S4-Unnamed_1; and 1 more
Caption: database (https://www.ebi.ac.uk/QuickGO/) (11). Thirty-six genes were determined. The information on genes is shown in **Supplementary Table S1**  Click here for additional data file

Genes (7): LY96, PPIF, PPM1B, SLC25A4, TLR3, VPS4B, YBX3
Column: Table_1.xlsx-Table_S3-Unnamed_17
Caption: database (https://www.ebi.ac.uk/QuickGO/) (11). Thirty-six genes were determined. The information on genes is shown in **Supplementary Table S1**  Click here for additional data file

Genes (66): ADAR, ADARB1, ADAT2, ALKBH1, ALKBH5, ALKBH8, ALYREF, BUD23, CBLL1, CTU1, DKC1, DNMT1, DNMT3A, DNMT3B, EIF3A, ELAVL1, ELP1, ELP3, FBL, FTO, G3BP1, G3BP2, HNRNPC, IGF2BP2, LRPPRC, METTL1, METTL14, METTL16, METTL3, METTL4, METTL5, NOP2, NSUN3, NSUN4, NSUN5, NSUN6, NSUN7, PUS1, PUS10, PUS7, PUS7L, RBM15, RBM15B, RBMX, RNMT, RPUSD1, RPUSD2, RPUSD3, TET2, THUMPD1, TRDMT1, TRMT10C, TRMT6, TRMT61A, TRUB1, TRUB2, VIRMA, WDR4, YBX1, YTHDC1, YTHDC2, YTHDF1, YTHDF2, YTHDF3, ZC3H13, ZCCHC4
Column: Table_1.xlsx-Table_S4-Unnamed_9
Caption: database (https://www.ebi.ac.uk/QuickGO/) (11). Thirty-six genes were determined. The information on genes is shown in **Supplementary Table S1**  Click here for additional data file

Genes (74): ADAR, ADARB1, ADAT2, ADAT3, ALKBH1, ALKBH3, ALKBH5, ALKBH8, ALYREF, BUD23, CBLL1, CTU1, DKC1, DNMT1, DNMT3A, DNMT3B, EIF3A, ELAVL1, ELP1, ELP3, FTO, G3BP1, G3BP2, HNRNPA2B1, HNRNPC, IGF2BP1, IGF2BP2, LRPPRC, METTL1, METTL14, METTL16, METTL3, METTL4, METTL5, NAT10, NOP2, NSUN2, NSUN3, NSUN4, NSUN5, NSUN6, NSUN7, PRRC2A, PUS1, PUS10, PUS3, PUS7, PUS7L, RBM15, RBM15B, RBMX, RNMT, RPUSD1, RPUSD2, RPUSD3, RPUSD4, TET2, THUMPD1, TRDMT1, TRMT10C, TRMT61A, TRUB1, TRUB2, VIRMA, WDR4, WTAP, YBX1, YTHDC1, YTHDC2, YTHDF1, YTHDF2, YTHDF3, ZC3H13, ZCCHC4
Column: Table_1.xlsx-Table_S5-Table_S5_Regulators_of_RNA_methylation
Caption: database (https://www.ebi.ac.uk/QuickGO/) (11). Thirty-six genes were determined. The information on genes is shown in **Supplementary Table S1**  Click here for additional data file

Paper: PMC9524857
